Paper: PMC4898738
Source: Rummagene, which extracts columns of genes from supplementary tables. Genes are given as human symbols even where the study used another organism, and not in the table's order.

Column: pone.0157086.s007.xlsx-Sheet1-Unnamed_0
Caption: bound to one or more proteins. Moreover, some proteins showed allele-dependent capacity to bind (**S2 Table**)  Protein microarray results for all 16 SNPs and 3 control oligos examined.“NR” indicates protein binds only to the non-risk allele, “R” indicates the protein binds only the risk allele, “B” indicates protein binds both alleles, “+” indicated binding to control oligo, “n/a” indicates that the protein was not included on the previous version of the array where 460 DNA oligos were tested, blank cells indicate no binding. The bolded proteins bind at least 3 of the 16 SNPs, but were not present on the previous version of the array, so we do not have binding frequency data.(XLSX)  Click here for additional data file
Genes (111): AAK1 AHNAK ALDOA ANXA11 ARC BAD BCL6 BNC1 BNIP3L CBFA2T3 CBX1 CBX5 CIAO1 CLASRP CLP1 CPSF4 CS DAZAP1 DDX21 DDX6 DLX4 DNMT3A DRAP1 EEF1A2 EIF1AD EIF4B ETNK2 EXOG FCMR GADD45A GAPDH GAS7 H1-1 H1-2 H2BC17 HAGH HMGB1 HMGN1 HMGN3 HNRNPC HNRNPK HR HSPE1 IARS2 INHBB JARID2 KHDC4 LZTFL1 MAPK8 MAX MLX MRPS26 MSI1 NELFA NFKB1 NOAZFP NPM1 NPM2 NR4A1 OAT PABPC1 PAXIP1 PCBP1 PCBP2 PCBP3 PCBP4 PCCA PCNX2 PKNOX2 PPIH PRM2 PRNP PSPC1 PTBP3 RALY RBM12 RBPMS RIN3 RPL11 SCAPER SMARCC1 SMPX SP100 SPG7 SPR SRSF1 SSBP1 STN1 SUB1 TAF15 TARDBP TCEAL6 TERF1 TIA1 TMEM161A TOB2 TP53 TRIM24 TRMO TXNL4A UBE2K UNG UQCRB ZC3H15 ZCCHC10 ZKSCAN5 ZNF207 ZNF34 ZNF77 ZNF830 ZSCAN26
